Paper: PMC6278864
Source: Rummagene, which extracts columns of genes from supplementary tables. Genes are given as human symbols even where the study used another organism, and not in the table's order.

Column: medscimonit-24-8553.nxml--Name
Caption: List of detailed genes selected by network-based meta-analysis in the studyKERAC2orf40TNIP3HJURPC3RRADDMRT2ATOH8TUSC5CLDN19AQP7P2GSTM2TPX2CCNA2TSC22D3NUSAP1TMEM100FAM83DSERPING1EMX2FLNCPDLIM1PCK1CYP4F22FIGF1-MarDEPDC1BCCDC8ART5NMULHX2MYOM2SOX11CFHR4TREM1TTKLGALS12PDZRN3ANGPTL7MYRIPCITED1CDKN3TCEA2HLFBCHEMIR143HGANLNMMP12PEBP4LYVE1ANKRD294-SepGTSE1PLP1KIF20ABUB1
Genes (56): CAVIN2 HRC GPC3 GDF10 SGO1 VWF UBE2C KIF2C SCN4B CDC45 ADIPOQ EZH2 NCAPG TNNT3 SLC25A18 GPAM CAV1 CCDC80 FLRT2 KIF23 TGFBR3 COL14A1 E2F1 HMMR POLQ AKR1C3 DTL FXYD1 CDCA5 CEP55 TROAP CD36 CLDN5 BIRC5 BTNL9 NCAPH PIMREG DLGAP5 PLPP1 ANGPTL8 FHL1 GPD1 IGFBP6 IGF1 PDE2A EMCN ASPM IL11RA CDKN1C TK1 CLEC14A ITIH5 RAD54L HSPA12B UHRF1 TSPAN7

Column: medscimonit-24-8553.nxml--Name_1
Genes (56): GUCA2B CDCA8 TEDC2 ADH1A KIF11 LDB2 TNMD UBE2T FANCA MCM10 RNASE4 PYGM PRC1 ADH1C SHE PPARG ZCCHC24 LPL NEK2 SKA3 VWCE IL1B ACKR1 LEP ALDH1A1 EBF1 DPT BLM MAB21L1 PLIN4 C7 THRSP SCRN2 NGFR FBLN1 SLC2A4 PKMYT1 RDM1 LAMA2 IGFBP4 MEOX2 CIDEC MTFR2 ABCA9 CDO1 CD34 OSR1 MMP23B SFRP4 OAF ITM2A CD300LG MATN2 JAM2 ROBO4 AKAP12

Column: medscimonit-24-8553.nxml--Name_2
Genes (53): OLFML3 RAMP3 HAPLN1 GSTM5 CES1 CPZ VIPR2 ABCB1 C1QTNF7 CMA1 CYGB TICRR CLEC3B SLIT2 MGARP ESCO2 ATP1B2 MFAP4 OGN DEPDC1 MAMDC2 OIP5 MRAP TFPI RHOJ SPC25 BMX DNASE1L3 CENPA PHYHIP AVPR2 SEMA3G GSC RBP4 SELP ABCA8 C1QTNF9B PTTG1 EXO1 AOC3 ZWINT CKS2 ASPA SCN2B E2F7 SRPX RPSA RERGL PTH1R E2F8 PLIN1 RAD51 F10

Column: medscimonit-24-8553.nxml--Name_3
Genes (55): CDK1 CAV2 ACACB PLK1 GPIHBP1 NDN RUMY4 OMD KIFC1 CENPF PID1 PODN ZBTB16 IL33 MME LUZP2 H1-5 KIF18A MYOC NNAT CFD SAMD5 CKAP2L CCDC178 MYBL2 PCOLCE EBF3 ABLIM3 C5orf46 PBK CDH5 C1orf115 CDCA2 HSPB7 PCDH12 CDCA3 OLR1 CDC25C PTTG2 PDGFD NPR1 LRRC17 CKMT2 CENPE ANGPTL1 MEOX1 TSHZ2 AGPAT2 C16orf89 MMP1 GPX3 MMRN1 CCL20 SPAG5 CPXM1

Column: medscimonit-24-8553.nxml--Name_4
Genes (54): SFRP2 AKR1C1 ADGRL4 CRTAC1 ACADS COPZ2 CXCL14 MYZAP ITGA7 PTN MAOA FREM1 GIMAP7 FGF2 TPO PPP1R1A EDN3 DGAT2 FOXM1 CA4 DAAM2 KIF4A MMP2 DENND2A TPSAB1 APOD ELN CAMK1 ERCC6L ZNF695 G0S2 EPHX1 RSPO3 PAMR1 MMP11 MELK HABP4 GAS6 TIMP4 HAMP MYH11 CA3 RDH5 ENPP2 PDGFRL KCNB1 HOXA5 RARRES2 BOC CMTM5 FABP4 TF KL IGF2

Column: medscimonit-24-8553.nxml--Name_5
Genes (52): TPX2 NUSAP1 TCEA2 TNIP3 KIF20A PEBP4 GSTM2 CYP4F22 TTK PCK1 ANGPTL7 CLDN19 SOX11 LYVE1 TRARG1 ART5 CITED1 ECRG4 MMP12 NMU PDZRN3 CCNA2 CCDC8 MYRIP FLNC TREM1 DMRT2 CDKN3 PDLIM1 EMX2 LHX2 TSC22D3 VEGFD BCHE LGALS12 KERA HJURP C3 BUB1 SERPING1 HLF ATOH8 CFHR4 RRAD GTSE1 ANLN MYOM2 PLP1 DEPDC1B SACK1D TMEM100 ANKRD29
